Paper: PMC3970970
Gene lists read by software from the paper's tables and supplementary files (Rummagene). Names were converted to human gene symbols, whatever the organism studied; row order is not kept.

Column: NIHMS56051-supplement-4.txt--Unnamed_0
Genes (278): ZNF703, SLC17A9, NARS2, C11orf24, ADRB3, FGF19, SLC35H1, DGAT2, NDUFC2, CEBPB, NFATC2, C20orf204, MYEOV, LSM14B, CPT1A, GNAS, SULF2, UCKL1, FAM209A, NTSR1, TCEA2, ARFGAP1, KMT5B, SFRP1, EDN3, TENM4, LIME1, CASS4, RAB11FIP1, KCNU1, THAP1, PTK6, EMSY, DPM1, UVRAG, STX16, TPD52L2, STMN3, HGSNAT, LTO1, GATA5, APCDD1L, PRPF6, MRGPRF, DDHD2, SAMD10, PREX1, ERLIN2, XRRA1, SERPINH1, ADAM18, CHRNA4, GDPD4, ZNF217, RPS3, RBBP8NL, HOOK3, TM2D2, AURKA, SLC2A10, NCOA3, MAP6, NADSYN1, ASH2L, ALG8, RGS19, FADD, CHRNB3, MIMS2, NPEPL1, DOK5, RNF169, NDUFS8, PFDN4, RAB22A, ZNF334, IGHMBP2, STAU1, SLCO4A1, SLC2A4RG, OSBPL2, RPS21, SYCP2, EIF4EBP1, TAF4, PRELID3B, GPAT4, CCND1, THRSP, ADGRA2, FAM217B, TFAP2C, PEDS1-UBE2V1, RIPOR3, SLC9A8, COL9A3, PMEPA1, B4GALT5, VDAC3, SLCO2B1, PCK1, IDO1, PLPBP, EEF1A2, PGM2L1, OR2AT4, KCTD21, SNAI1, CSE1L, EYA2, HELZ2, TCIRG1, LRRC32, ELMO2, RAE1, MTG2, TACC1, RTF2, POLB, ZNFX1, LRP5, ARFGEF2, ZFP64, KCTD14, ZBP1, SLC13A3, OMP, SHANK2, NELFCD, GDPD5, DHCR7, DDX27, OPRL1, TUBB1, TCFL5, UBE2V1, PPDPF, NKAIN4, THAP12, PPME1, POLD3, SPATA2, AP3M2, CIMIP1, RNF114, ZGPAT, PARD6B, MYO7A, IDO2, CLNS1A, FNDC11, MOGAT2, FNTA, CYP24A1, MRGBP, IKBKB, TP53RK, TESMIN, KCNB1, ADAM2, ADAM32, AAMDC, SALL4, PAK1, TSHZ2, BHLHE23, CHRNA6, CSTF1, KCNG1, CHRDL2, CDH4, GAB2, DNAJC5, ATP9A, AQP11, PEDS1, ADAM9, RTEL1, PTPN1, PPP6R3, KAT6A, NKX6-3, BIRC7, CTTN, NEU3, MOCS3, UNC93B1, GMEB2, PPP1R3D, INTS4, ATP5F1E, ZMYND8, C2CD3, CAPN5, BAG4, CHKA, P4HA3, SS18L1, CTCFL, GOT1L1, HRH3, TPCN2, FGF4, POMK, COL20A1, ANK1, MRPL21, MC3R, RNF170, KCNE3, PSMA7, CABLES2, GOLGA7, GID8, OGFR, CTSZ, GAL, NSD3, MYT1, LETM2, WNT11, RSF1, ACER3, CBLN4, SRMS, ZBTB46, HTRA4, CDH26, STAR, SPO11, B3GNT6, BRF2, TNFRSF6B, BMP7, ADNP, TSKU, RBM38, DIDO1, KLHL35, ABHD16B, KCNQ2, BCAS4, PTGIS, LKAAEAR1, SMIM19, PLEKHA2, ANO1, GINS4, USP35, ARFRP1, POTEA, PLPP5, VAPB, SOX18, ADRM1, PHACTR3, FAM209B, LSM1, LAMA5, UNC5D, FGFR1, ZNF512B, YTHDF1, ZNF831, TCIM, DKK4, ZMAT4, MRGPRD, FGF3, NPBWR2, SPCS2, BCAS1, PLAT, PCMTD2, SLC20A2, PPFIA1, ARRB1, ALDH3B1

Column: NIHMS56051-supplement-4.txt--siRNA_Z_scores
Genes (272): USP35, MOGAT2, CSTF1, IGHMBP2, ANK1, TCEA2, PRPF6, SNAI1, CHRDL2, DNAJC5, ANO1, ADNP, PAK1, MRGBP, GNAS, ARFRP1, FGF4, TSKU, GAB2, C2CD3, NKX6-3, ADAM2, PPP6R3, THRSP, NDUFS8, SS18L1, LTO1, NTSR1, DIDO1, TESMIN, ASH2L, PLPP5, SERPINH1, SLC20A2, PLEKHA2, EDN3, CCND1, NDUFC2, ZBTB46, ADRB3, ALDH3B1, MRPL21, CTCFL, PLAT, AAMDC, RSF1, SLCO4A1, PSMA7, TSHZ2, RGS19, NELFCD, ATP5F1E, HGSNAT, TM2D2, GAL, LRP5, RAB11FIP1, ZNF512B, STAR, MYO7A, ZGPAT, NKAIN4, TPD52L2, PHACTR3, MAP6, ABHD16B, KCTD21, KCNU1, SPO11, PGM2L1, COL20A1, ZNF217, GOLGA7, BIRC7, RTEL1, CDH4, GID8, AQP11, LSM14B, P4HA3, NSD3, ADAM18, IKBKB, DDHD2, BCAS1, CIMIP1, INTS4, RPS3, SALL4, KMT5B, TNFRSF6B, POLB, STMN3, SRMS, LRRC32, B3GNT6, EIF4EBP1, KCNB1, RPS21, SLC9A8, SULF2, HRH3, CHRNA6, ADAM9, TCIRG1, C20orf204, EEF1A2, ZMAT4, SOX18, OMP, TCIM, PCK1, GDPD5, MYEOV, PTGIS, RNF169, SHANK2, ATP9A, NCOA3, DGAT2, FGF3, CABLES2, FNTA, KCNQ2, STX16, MRGPRF, HOOK3, AURKA, SLC2A10, TENM4, WNT11, PREX1, ERLIN2, CEBPB, LIME1, GINS4, XRRA1, OR2AT4, TAF4, EYA2, GDPD4, PTK6, MTG2, DKK4, FAM209B, KCNE3, ZNF703, NADSYN1, MIMS2, RTF2, ARRB1, CHRNA4, SFRP1, PPDPF, UNC93B1, PPP1R3D, DDX27, PLPBP, AP3M2, GPAT4, TP53RK, LAMA5, FGF19, B4GALT5, SLC35H1, ZFP64, DPM1, NPBWR2, RBBP8NL, HTRA4, PEDS1-UBE2V1, GATA5, ZNF334, MC3R, TUBB1, UNC5D, FAM217B, BRF2, SYCP2, SPCS2, IDO2, MOCS3, BMP7, BAG4, SMIM19, VDAC3, DOK5, MRGPRD, POLD3, TACC1, EMSY, UVRAG, COL9A3, ACER3, NEU3, SLCO2B1, ARFGEF2, CHRNB3, SLC13A3, PPME1, ADAM32, RIPOR3, CYP24A1, RBM38, OSBPL2, TPCN2, NPEPL1, FGFR1, ZNF831, MYT1, PFDN4, UCKL1, IDO1, FNDC11, SLC2A4RG, RNF170, PCMTD2, TFAP2C, SAMD10, CHKA, LETM2, PPFIA1, PRELID3B, POTEA, ALG8, STAU1, OGFR, CDH26, RAB22A, KAT6A, TCFL5, ZMYND8, NFATC2, PEDS1, RAE1, FAM209A, NARS2, CSE1L, THAP12, THAP1, ARFGAP1, ADRM1, GOT1L1, VAPB, CPT1A, CBLN4, SPATA2, LSM1, BHLHE23, ZNFX1, CTSZ, YTHDF1, C11orf24, GMEB2, BCAS4, HELZ2, UBE2V1, ADGRA2, SLC17A9, CAPN5, PARD6B, KCTD14, PTPN1, DHCR7, CLNS1A, FADD, KCNG1, CTTN, APCDD1L, ZBP1, OPRL1, ELMO2
